Paper: PMC3679477
Gene lists read by software from the paper's tables and supplementary files (Rummagene). Names were converted to human gene symbols, whatever the organism studied; row order is not kept.

Column: v1.xml-Table_1-Unnamed_0
Genes (33): PDGFRB, FER, TBK1, CHUK, PIK3R1, TLR4, DAPK1, SGK2, BMP2K, RAPGEF4, TAF1L, CSF1R, GRK4, TSSK2, PI4K2B, GALK2, ERBB4, LMTK1, PKM, EDN2, STK24, CHEK1, PANK4, RAPGEF3, IKBKB, PIK3C2A, ERN1, COPB2, TESK2, CHEK2, FLT4, ILK, CDK5RAP3
